Paper: PMC1435944
Source: Rummagene, which extracts columns of genes from supplementary tables. Genes are given as human symbols even where the study used another organism, and not in the table's order.

Column: 1471-2105-7-166.nxml--Gene_Symbol
Caption: ranked by confidence of disease relevance, based on profile overlap with the disease. Table **3**  Top ranking candidate genes for 'Hypertension'. The list was complied on the basis of the overlap of the disease concept profile with those of the individual genes. 'Candidate SNPs' shows the number SNPs classified as deleterious in each gene. The 'OMIM' column indicates which genes are associated with essential hypertension in that database. The 'GAD' column shows the number of votes for or against a role for each gene in hypertension in the Genetic Association Database [47]AGTACEAGTR1GNB3HSD11B2CYP11B2BMPR2ADD1RENEDN1
Genes (10): ACE ADD1 AGT AGTR1 BMPR2 CYP11B2 EDN1 GNB3 HSD11B2 REN
